Gene lists read by software from the paper's tables and supplementary files (Rummagene). Names were converted to human gene symbols, whatever the organism studied; row order is not kept.

Genes (13): ABCB4, ABCC1, ABCC2, ABCC5, CBR3, CELF4, GSTM1, HAS3, RARG, SLC10A2, SLC22A17, SLC22A7, SLC28A3
Column: 12967_2024_Article_5537.nxml-Table_1-Gene

Paper: PMC11301970
